Paper: PMC8465700
Gene lists read by software from the paper's tables and supplementary files (Rummagene). Names were converted to human gene symbols, whatever the organism studied; row order is not kept.

Column: 12944_2021_1530_MOESM3_ESM.xlsx-Sheet1-Table_S6_Target_gene_of_miR-410-3p
Caption: 3′-UTR (Fig. 4a). Other targets mRNAs of miR-410-3P were shown in Supporting Information Table **S6**  Additional file 3: Table S6. Target gene of miR-410-3p
Genes (594): SCN2B MAML2 TGFBR2 GLCE TPPP PLXNC1 ARHGEF40 NDFIP2 PIK3IP1 TUT4 ZZZ3 CPED1 UNC5D ZDHHC20 NTN1 BMPR1A IFNAR2 VAT1L NFKBIZ LCOR GRAMD1B RGS17 TMEM108 GRHL3 MATR3 ATP2B2 MSL2 CNKSR3 DCAF7 MAGI3 BLTP3B NUP35 AGFG2 ELOA CNTN4 NEXMIF C18orf32 SLC36A3 BTG3 HERPUD1 IL4 DPYSL2 RGMB ZNF146 LRRC4 RAB4A RORB PREX1 BNIP2 SORL1 DIXDC1 MTDH PPP1R3F BDNF ITPKB PPARGC1B AFF4 MBD5 ARHGAP5 KDM2A ACTN4 HOXA11 MAFG ELMO2 SNTB2 DEK RANBP10 MCMBP CTNND1 TNS1 GATA2 KAT6A LOXL3 AGPAT5 GLRA3 MNX1 NDST1 KIRREL1 SF1 PTGFRN CARM1 GABPB2 PDE3A ATN1 TMEM132B BAZ2A KCNJ3 DGKI POGZ ZKSCAN1 PPM1H HMGB1 KLF3 ELK3 ABHD13 PPIP5K2 PLEKHA3 UBE2W MCFD2 RAB6B TNRC6C SAMD4B NDST4 TMEM64 KPNA6 HEXIM1 TBX4 PRKD1 PRRX1 FZD8 UBE2I PARG RIC1 COX15 ST6GAL2 SAR1B RTN4RL1 FGF7 PRIMA1 TRPC1 RASAL2 AGO3 ING2 ATP8B2 SSBP2 PRUNE2 WNT7B PDE8B TM4SF1 ZNF609 NUDT21 AFF1 ZNRF2 ARMC8 RNF214 DIAPH2 HNRNPA3 NR3C1 MDN1 ARID4B STAT3 HCN1 RAI1 CASK NPTX2 MED13 DMRTA2 WNT11 HTRA2 BTG2 HDAC1 SERBP1 PTPRB ZNRF1 CETN3 CPSF6 MEX3D CALM1 CSNK1G1 IQCK CGNL1 ARFGEF2 SNTB1 KLF6 PCDH8 SMPX SLIT3 SLC2A1 CFAP20 TMEM106B CEP15 EMC2 CDK19 DCAF12L1 CDH11 NFAT5 ST18 RHOBTB2 CNOT2 ZC3H6 XIAP CUL4A PPIL4 KLHL29 SLC25A42 CBL RBMS2 GRIN2B ELFN2 MTRF1 VWC2 KDM3A HDIP1 NR2F2 NUFIP2 SCAMP5 YY2 ITPRIPL2 CHD7 TRAPPC3 CYBRD1 ATP1B2 HACD2 CEP43 RNF44 LPCAT4 PLXNA2 CPEB3 FZD2 MINAR1 SLC44A1 PARD3B HAPLN1 FBXL20 UNCX MOB1B ERG NCOA5 BCL9L KDM7A ADCYAP1 LRRC40 EYA3 FRRS1L CBX3 SUSD6 SASH1 ZDHHC5 TMED4 CDON DLG3 KIT FRMPD4 BEND4 EFNA2 CNTNAP1 RCOR1 PBRM1 OTX2 BAZ2B CCNT1 RAPGEF2 HLF DNAJC19 HOXD11 CCNA2 BSDC1 BEND3 TMEM158 SAV1 RGS16 CFL2 SLITRK3 FZD5 SRCIN1 PLEKHM2 NETO1 MAP3K12 COPS7B ST8SIA4 LRP6 METAP1 RAPGEF6 RAP1A STRN TBX18 ARID2 PSD2 FOXF1 SLC25A16 TEAD1 DCTN6 SOX7 TNFRSF10B QKI ETV5 TOGARAM2 KLHL15 UBTF SNX27 MAP3K3 SLC9A7 DNMT3A POU3F3 KLHL9 FOXQ1 TBX5 CSF2 FGFR3 ARFIP1 ETV3 COL8A1 NMT1 FMNL2 HOXB8 SETD3 SENP3 SERTAD4 CRK GRIA2 VANGL2 TRERF1 CAPN12 STAU2 CBX8 PAPPA2 CPEB4 RERE ENTPD7 GAB1 USP1 HSPA4L ARHGAP24 TBX20 YIPF4 CHIC2 SLC2A12 ALG14 RAI14 OSBPL3 TCEAL1 ROCK2 YAF2 ELAVL4 SCAI PTEN CDK13 NAA35 VCL WNT3 APPBP2 C1orf21 PCGF5 DTX4 PDPK1 ZBTB7A PPP1R9A SH3PXD2A LCORL CSF1 AHCTF1 EMC7 BHLHE40 CTDSPL2 IL1RAPL1 GARRE1 RFTN2 PARD6G MGA DCDC2 LRRFIP2 SPRED1 C11orf87 SMAD6 SHOC2 GSK3B UBXN7 UBR3 FOSB RC3H1 MMP16 SNIP1 SOX21 APEX1 BTF3L4 COX20 CD47 USP6NL SLC34A2 VCP TNRC18 PLPP3 IPO7 PAPPA FMC1-LUC7L2 ARHGAP39 TCERG1 MAPK1 TBC1D15 NPPC PLCG2 MYH9 FZD1 DHX40 SFMBT2 LUC7L2 RBM3 DACT1 CDK14 H3-3B ZC3H7B CNOT7 TCF4 ARSG CREB5 C3orf70 RAB8B FBXO42 SORT1 NMNAT3 DNAJB14 ZFAND5 ARHGAP35 KLF12 HBEGF ESR1 NUDT3 HNRNPA0 GDF6 LRRC58 RRAGD ABLIM3 PLA2G4A ACVR1C TIGAR PCSK5 IFRD1 STRN3 DCAF5 NOL7 GLIS3 STARD13 RNF150 GUCY1A2 ANGPTL3 UBE2H FBRS WDR82 ZBTB8B FBXO3 EBF2 ESM1 CTNNBIP1 CADM4 TNPO1 TEX14 SNX2 IRS1 BMPR2 CCDC6 NOL4L ADM DYNC1I2 MTMR12 LSAMP ZNF592 MCAM SMAD7 RELCH SLC41A2 RHEB GABPA WNT9B VTI1A PLXDC2 ZER1 CEP97 ZC3H12C ATP11A SKAP2 B4GALT4 ZNF384 EXTL3 TEC ERCC8 CAMK2N1 KCTD16 LZTS3 RCC2 HOXC12 SLC71A1 DTNA CALN1 YY1 PCNX1 FBXO33 LIN7C CHD2 IGF1 ATG16L1 TRPV3 RPL17-C18orf32 LMTK2 LGALSL IGF2BP1 SH3GLB1 ETV6 SLC8A1 HNRNPU MAPRE2 GFPT1 SIRAL1 PLAGL2 IP6K1 NUMB G3BP1 AKIRIN1 MMP14 TEAD3 ITGA9 PPFIBP1 RASSF8 NDNF BRD7 LDLR HACE1 HS3ST1 OSBP ERO1A FASLG KMT2D PJA2 NFIB ZNF207 CD200 MIER1 SP3 TRIOBP GTF2B ITCH SLC30A1 GLRB HTR2A MFAP3L PDZD2 SNTG1 ZBTB20 RAB21 STIMATE PCNP SH3RF3 ADD2 TTYH3 ADIPOR2 CREBBP RNF4 RPS6KA3 APAF1 EMSY BRWD3 CDC42EP3 KLHL5 TMEFF2 SYP MYNN ARK2N DIMT1 FOXD3 ZDBF2 TMEM170B RDX FOXP2 DGKH WWC1 PRRC2B VAMP2 MXD1 UBE2B SLC25A3 FBXL3 RIPOR2 ACVR2B TENT2 TSC22D1 TMTC1 COBLL1 SLC24A2 ANKRD12 LHX8 CBFB BRD3 SMAD2 ZFX KLF7 DEPDC1 SP4 CABCOCO1 TYRP1 RORA PRR12 ENOX2 SAMD4A NRDE2 CXCR5 CDS2 NRXN3 KRIT1 TAFA5 IGSF3 PMEPA1 ETS1 PRKAR2B EPS8 WDR31
